Paper: PMC10073539
Gene lists read by software from the paper's tables and supplementary files (Rummagene). Names were converted to human gene symbols, whatever the organism studied; row order is not kept.

Column: Table4.XLSX-B_cell_activation-Gene_name
Caption: Click here for additional data file
Genes (38): TNFSF4, ZAP70, GPR183, HDAC9, SH3KBP1, CD22, PHB2, BANK1, PRKCB, SKAP2, LAT2, TNIP2, RASGRP1, PHB1, CD86, LAX1, FCRL1, PIK3CD, HDAC5, CD40, TBC1D10C, CD19, IKZF3, BTK, TNFAIP3, CXCR5, BST2, HSPD1, CASP8, THEMIS2, AKAP17A, TXLNA, FCRL3, HDAC4, CD79A, MALT1, EPHB2, LAPTM5

Column: Table4.XLSX-B_cell_apoptotic_process-Gene_name
Caption: Click here for additional data file
Genes (17): BLK, SLC39A10, ADA, NOC2L, TNFRSF21, CRKL, IL10, AURKB, FNIP1, BCL6, IRS2, PKN1, TRAF3IP2, ORMDL3, BCL10, LYN, BTK

Column: Table4.XLSX-B_cell_chemotaxis-Gene_name
Caption: Click here for additional data file
Genes (6): PTK2B, PIK3CD, XCL1, CYP7B1, HSD3B7, GAS6

Column: Table4.XLSX-B_cell_differentiation-Gene_name
Caption: Click here for additional data file
Genes (97): VCAM1, KIT, BTK, IL7, PTPRC, PCID2, PTPN6, MFNG, ITGB1, PRKDC, STAT5B, ITGA4, YY1, RBPJ, IKZF3, PPP2R3C, CMTM7, PLCG2, ZFP36L2, DCAF1, SP3, SYK, ST3GAL1, TCF3, NUDT21, CD79A, BAD, PTK2B, ITFG2, TCIRG1, CD19, CARD11, JAK3, AICDA, NOTCH1, INPP5D, SOS1, IL4I1, XBP1, BCL6, LFNG, KLF6, FNIP1, ZFP36L1, NHEJ1, PTPRJ, IL21, GPS2, MSH2, HES1, EP300, CD79B, SLC25A5, TPD52, PTPN2, HDAC5, ADAM17, NOTCH2, LIG4, LRRC8A, HHEX, LYL1, DLL1, CEBPG, NFAM1, IRF2BP2, DOCK10, BLNK, CDH17, BCL3, TNFSF13B, SLAMF8, IRF8, RABL3, DOCK11, IL10, CD27, DCLRE1C, PLCL2, EZH2, SOS2, PIK3R1, HDAC4, FLT3, POU2AF1, SYVN1, SPI1, SFRP1, CD40LG, FCRL3, ID2, MALT1, DNAJB9, MMP14, HDAC9, GPR183, ZBTB7A

Column: Table4.XLSX-B_cell_homeostasis-Gene_name
Caption: Click here for additional data file
Genes (21): SPNS2, SOS2, RC3H2, SH2B2, MEF2C, DOCK10, FOXP3, PKN1, TNFAIP3, RC3H1, CAMLG, TRAF3IP2, TNFSF13B, LYN, ABL1, SOS1, CASP3, PPP2R3C, TNFRSF13B, DOCK11, HIF1A

Column: Table4.XLSX-B_cell_signaling_pathway-Gene_name
Caption: Click here for additional data file
Genes (42): CD19, PIK3CD, VAV3, LAT2, BANK1, GCSAM, BCAR1, LPXN, PLCG2, MNDA, RFTN1, CTLA4, SYK, MEF2C, MAPK1, NFAM1, CD79B, GPS2, PTPN6, CD22, ITK, PTPN22, SH2B2, PLEKHA1, TEC, PTPRC, BLK, CMTM3, CD79A, BLNK, FCRL3, CD38, CD81, PRKCB, SLC39A10, PLCL2, ABL1, BTK, NFATC2, LCK, LYN, STAP1

Column: Table4.XLSX-B_cell_proliferation-Gene_name
Caption: Click here for additional data file
Genes (62): HSPD1, CARD11, LYN, IL7, CD79A, CTPS1, CD40LG, TFRC, PTPRC, ABL1, TYROBP, BTK, TNFRSF4, TNFRSF13C, BCL6, RC3H1, LEF1, INPP5D, CD19, BMI1, IKZF3, TNFSF13B, IL10, CD81, IL7R, NFATC2, PLCL2, PKN1, GPR183, MZB1, ATM, CD38, IL21, PRKCD, AHR, ADA, CDKN1A, PAWR, CD320, CASP3, SLC39A10, FCRL3, TLR4, SASH3, CD180, IRS2, MIF, CTLA4, RASGRP1, CD40, MNDA, TNFRSF13B, VAV3, EPHB2, BLK, TIRAP, BST1, MEF2C, TNFRSF21, CD22, PELI1, TICAM1

Column: Table4.XLSX-IgA_isotypes-Gene_name
Caption: Click here for additional data file
Genes (7): MSH2, TNFSF13, NSD2, CCR6, THOC1, TGFB1, MLH1

Column: Table4.XLSX-plasma_cell_differentiation-Gene_name
Caption: Click here for additional data file
Genes (5): IL10, ITM2A, NKX2-3, XBP1, LGALS1

Column: Table1.XLSX-Supplementary_Table_S1-1-Unnamed_1
Caption: Click here for additional data file
Genes (19): S1PR2, IL6, TLR4, PAX5, IRAK1, IKBKB, AICDA, TRAF6, CHML, GCNT1, IRAK4, GAPDH, VCAM1, POU2AF1, CHUK, EP300, CD86, IL4, CXCR5

Column: Table6.XLSX-Supplementary_Table_S6-1-Unnamed_10
Caption: Click here for additional data file
Genes (52): MAN2A1, PRF1, FLII, TNRC6C, CPD, CD79B, GCNT1, SMCR8, CYP2F1, SLC5A10, MMD, SMARCD2, SLC1A1, SEC14L1, ZSCAN25, ADORA2B, CNOT2, TMEM176A, CLK4, TMIGD1, TRABD2B, CYBRD1, GH1, TTC19, CEP290, LLGL1, TMEM229A, EP300, CHML, HOXA2, TOP3A, TNNC2, CDH5, GCNT2, CCL1, ADAM7, TRPM3, ADAM28, SCN7A, TLE2, TK2, UBE2D4, SOCS6, WFDC11, PAK1IP1, MAK, CMTM3, PPP2R2A, TRDN, TWF2, DTNA, CCL19

Column: Table6.XLSX-Supplementary_Table_S6-1-Unnamed_26
Caption: Click here for additional data file
Genes (46): ABLIM3, TMEM176A, IL12RB2, DCAKD, TNNT2, TEX26, TOB2, IL17B, CHML, HIVEP1, CYBRD1, CMTM4, BACH2, PROSER2, SRSF11, EIF3A, GREB1L, SCGB3A1, EP300, ZC3H7B, MBNL2, TGFB1I1, SLC30A5, MEDAG, RAP2A, TRIM10, OAS2, CCDC18, SMIM15, FITM2, FNDC5, MTRR, IGSF21, DCAF17, EVI5, BEST2, OAS1, CNOT6, HOXD1, ZSWIM6, GFI1, UTRN, MAP3K7, ARHGEF37, DENND10, ST8SIA6

Column: Table6.XLSX-Supplementary_Table_S6-2-Unnamed_8
Caption: Click here for additional data file
Genes (197): NOS2, SKAP1, TRABD2B, CHST12, ELN, BACH2, ZNF804A, SLC35B4, ATG9B, SON, ATP11A, ARHGEF37, ADCY8, ADRB2, GREM2, COPG1, CNNM1, MBTPS1, GCNT1, SLC38A8, XPO1, KHK, SRSF11, ACTR3, KIF11, KDM7A, LRRC7, GFOD1, AKTIP, TOP3A, ELK3, GTPBP4, SMARCD2, NUDCD2, DDX18, MTRR, SLC35E1, JAM2, CYBRD1, BCL9, PDE4DIP, VSX1, SLC14A1, NFE2L1, GIMAP2, SNX11, MIEF2, GJA5, IFNAR1, SMIM7, ZNF662, KLHL40, SEC14L1, APMAP, ENTPD6, CDK5RAP3, TAS2R16, SIGLEC15, DENND1A, MLYCD, PPARGC1B, NKX2-3, DDX42, HAL, RIMS1, EVI5, SOCS6, RPGRIP1L, COPZ2, CSNK1A1, SEPTIN9, GLMN, SCN4A, CRB2, NOTCH2, GART, UBR5, PSMC5, TUBGCP3, CMTM4, IDE, NOS3, MRPL39, CHML, CST7, ADAM28, ANKRD13C, TMEM214, SLC13A1, SMCR8, CKLF, HMMR, DCAF17, RPAP2, RTTN, KSR1, HHEX, CCDC93, HMCES, WDR64, FLII, EPS15L1, CHERP, EP300, EIF3B, SLC5A6, C19orf44, CMTM3, PREB, GRIFIN, HIPK1, RPN1, CALR3, PNPO, IDI1, ICAM2, TMEM270, NLK, POU3F3, CNBP, C2orf69, MAT2B, SLC37A3, ZBTB47, WIPI1, NF1, HHATL, DNAJC28, NEFL, TLE4, IFNGR2, ODF1, FTSJ3, TRAF3IP2, GOT1, CLDN4, RAB43, NKTR, GP9, DPPA5, PRKAR1A, WHRN, STRBP, LTA4H, CCDC47, METTL27, SEC22B, CYP8B1, KCNH2, MAPRE3, ADARB2, CCNG1, ABHD1, ZBTB35, CLDN3, SPINK7, RANBP9, CBX1, RBL2, GH1, AGBL5, MYCBP2, SACK1G, COL27A1, HIGD1A, SIRT5, SELENOP, CDK1, LLGL1, PRR29, EPG5, GFI1, DYNC1I2, BEAN1, LNPEP, LIMK1, USP34, SHMT1, CD79B, KCNQ5, MAP3K7, OLFML3, CDH5, TCF23, SPINK9, TK2, OOEP, SPINK6, HTRA1, ADAMDEC1, SLC5A10, BCAS1, TMEM170B, TMEM176A, NOL7, WSB1, ADAM7

Column: Table6.XLSX-Supplementary_Table_S6-2-Unnamed_22
Caption: Click here for additional data file
Genes (74): RPAP2, HEXD, SGIP1, TRABD2B, GSPT1, PENK, RSL1D1, PKIG, RUSC2, PLA2G2E, TMCO4, HNF4A, RGP1, R3HDML, RNF186, MSMP, CYBRD1, ARHGAP25, ANTXR1, GPC1, SH3TC2, ELN, CAPN10, EVI5, CA9, TXNDC11, CLDN4, CLDN3, BMP10, CCNL1, GBA2, CCDC107, ATG9B, PDE4B, CREB3, RNPEPL1, DYNC1I2, GDAP1L1, DCAF17, KCNH2, LNPEP, GLMN, TLN1, NOS3, IL12RB2, GKN2, LEKR1, SDR16C5, ATP11A, KIF1A, SIT1, TESK1, SLC16A3, PLA2G2A, FITM2, TMEM270, TUBGCP3, GIMAP2, NTF3, TMEM176A, PURA, PFDN1, METTL27, ARHGEF39, OGFOD3, CIMIP2B, GPR35, DUSP28, GFI1, GKN1, LIMK1, SERINC3, NRG2, PLAG1
